Gene lists read by software from the paper's tables and supplementary files (Rummagene). Names were converted to human gene symbols, whatever the organism studied; row order is not kept.

Genes (339): ABCA1 ABCF2 ABITRAM ACTR6 ALCAM AMOTL2 ANP32B APAF1 ARID1B ARID2 ARL4C ARRB2 ATG12 ATL2 ATPAF2 AXIN2 BAZ1A BCAS3 BCCIP BCL2L1 BCL7B BTG3 C3orf70 C7orf25 CAPZB CARS1 CC2D1B CHD7 CHD8 CHERP CHORDC1 CIRBP CMTR1 CNPY4 CRLF1 CTCF CTPS1 CUTC CYYR1 DDX39A DDX47 DDX49 DDX5 DHX38 DKC1 DMAC2 DNAJA3 DROSHA DTWD1 DTYMK DUS4L DUSP6 E2F3 EAPP EEF2 EIF4A1 EIF4EBP1 EIF4EBP3 EMP2 EP300 EXOSC10 EXOSC2 EXOSC7 EZH2 FASTK FASTKD2 FBL FTMT G3BP1 GAS1 GFRA1 GLI2 GMPS GNA12 GNL3 GOPC GPN3 GTF3C2 GTF3C5 GTPBP10 GTPBP4 H2AZ1 H3-5 HAPLN1 HDAC2 HDAC3 HEATR3 HEMK1 HMGB2 HNRNPAB HOXA11 HOXB7 HOXB9 HOXC9 HOXD9 HSP90AB1 HSPA8 HSPB8 ID1 ID3 IFRD2 IFT57 IGF2R ILF2 IMPDH2 ING3 INIP INO80B INO80E INSR IRF2BP1 ISOC2 ITGA9 ITGB1 KAT8 LEF1 LIG3 LONP1 MAPK6 MAPKAPK3 MARVELD1 MAU2 MBTPS1 METAP1D METTL14 METTL17 METTL21A METTL2A METTL6 MEX3B MMAA MOCS1 MPPE1 MRPL1 MRPL54 MRPS6 MSI2 MTX1 MYCN NCDN NDUFAF7 NELFCD NGDN NHP2 NLE1 NME1 NOB1 NOC2L NOL11 NOL9 NOP10 NOP16 NOP2 NOP56 NOP58 NPL NPM1 NR2C2AP NSA2 NUCKS1 NUDT8 NUP188 NUP205 NUP37 PA2G4 PANK4 PAPOLG PAX3 PAX7 PDCD11 PDIK1L PES1 PEX26 PHC2 PHF2 PHF23 PHF5A PHLDA2 PLCG1 PLEC POGLUT1 POLR1C POLR2G POLR2K POLR2L POLR3C POLR3D POLR3E POLR3F PPA1 PPAN PPARGC1B PPIA PPIL1 PRKCE PRKD3 PRMT1 PRMT7 PSMD5 PUS3 PXMP2 RAD51 RAN RANBP1 RARA RBFA RBM19 RBM26 RBM8A RCC2 RCOR2 RERE REV3L RGCC RIMOC1 RLF RNASEH1 RNF44 RNF8 ROCK1 RPL11 RPL12 RPL13A RPL15 RPL18 RPL19 RPL23 RPL26 RPL27 RPL28 RPL3 RPL32 RPL35 RPL35A RPL38 RPL4 RPL6 RPL7 RPL7A RPL7L1 RPL8 RPL9 RPLP1 RPLP2 RPP38 RPS12 RPS13 RPS15A RPS16 RPS19 RPS2 RPS21 RPS24 RPS25 RPS27 RPS28 RPS5 RPS6 RPS7 RPS9 RPSA RRP36 RRS1 SAP130 SCML2 SESTD1 SET SETD2 SF3B1 SF3B5 SFXN4 SH3PXD2B SIVA1 SLC15A2 SLC20A2 SLC25A38 SMARCE1 SNRPD1 SNRPD2 SNRPF SNRPN SOCS5 SORT1 SPOP SSBP1 STAT1 STK17B SUDS3 SUMO3 SUPT4H1 TAF1A TASOR TBC1D1 TEX10 TFAP2B TFB2M TFEC THOC6 TIMM8B TIPARP TM2D1 TOE1 TP53 TPI1 TPT1 TRIM33 TRIT1 TRMT10C TRMT11 TRMT5 TRMT6 TRRAP TRUB2 TSEN15 TSEN2 TTC4 TTC5 TUBA1C TYW3 UBA52 UCK2 UNG UPF1 USP3 UTP23 UTP3 VRK3 WARS2 WDR4 WDR55 WDR75 YBX1 ZDHHC23 ZEB2 ZMIZ1 ZMYM4 ZNF451 ZNF729 ZNHIT3
Column: mmc7.xlsx-supplementary_table_for_the_Ven-Ale_DE_MSC_genes_H_sapiens_340
Caption: See also Figure S5 and Tables S3, S4, S5, **S6**  Table S6. List of Tfap2b targets, related to Figure 4

Genes (56): ACAA1 ALDOB ANXA1 ANXA2 AP3M2 AQP1 ARF5 ARL6IP1 ATP6V0C ATP6V1B1 ATP6V1G1 C4orf33 CD63 CKB COTL1 CRABP2 CS CTSC CYP51A1 DCT DCTN2 DNAJC5 ENO3 ENOSF1 FKBP11 GDI1 GNAO1 GPD1 GSTP1 HLF HNMT HSPA5 IFT27 IGDCC4 INSIG1 MCL1 PCBD1 PEPD PIP5K1B PKNOX1 PKP4 PMEL RNPEP SEC61B SEC61G SLC22A2 SLC37A2 SLC45A2 SLC7A8 SOCS1 STC2 TRAM1 TUBA4A TYR TYRP1 VPS26A
Column: mmc7.xlsx-supplementary_table_for_the_Ven-Ale_DE_pigment_genes_H_sapiens_56
Caption: See also Figure S5 and Tables S3, S4, S5, **S6**  Table S6. List of Tfap2b targets, related to Figure 4

Genes (1108): ABCA1 ABCD2 ABCF2 ACADL ACTA1 ACTB ACTN4 ACTR2 ACVR2A ACVR2B ADAM12 ADAM33 ADCY6 ADD3 ADGRG6 ADORA3 ADPRH ADRM1 AFAP1 AGA AGO3 AGRN AKAIN1 AKR1D1 ALCAM ALG6 AMN ANGEL1 ANGPT1 ANGPTL2 ANGPTL5 ANK3 ANKDD1A ANKH ANKRD52 ANP32E ANXA1 ANXA7 AOX1 APCDD1 API5 APP APPBP2 AQP4 ARB2A ARC ARCN1 ARF1 ARF5 ARFGAP1 ARHGAP15 ARHGAP26 ARHGAP29 ARHGAP8 ARL2BP ARL5B ARL6 ARL6IP1 ARL8A ARMC8 ARVCF ASAH1 ASB12 ASCL1 ASIC1 ASTL ATE1 ATF7IP ATG5 ATG7 ATIC ATP13A4 ATP1A1 ATP1A3 ATP5MK ATP6V1B2 AURKAIP1 AVPR1B AZIN1 BAG1 BAG5 BAIAP2L1 BAK1 BARX1 BARX2 BASP1 BBS5 BCL2L10 BCO1 BEND7 BFSP2 BHLHE23 BIRC3 BLOC1S5 BMAL1 BMF BMP3 BMPR1A BORA BRD1 BRMS1L BRSK1 BTG1 BUB3 BUD23 C1D C2CD2L C3 C8B CACNA1B CACUL1 CALHM5 CALM1 CAMK4 CANX CAPZA3 CASP6 CASTOR2 CAV3 CBLN2 CBX1 CCDC28B CCKAR CCL19 CCND1 CCR7 CCT5 CD151 CD38 CD47 CD8A CD9 CDC40 CDC73 CDH10 CDH11 CDH19 CDH2 CDH4 CDH6 CDKN2B CDKN3 CELA2A CENPQ CEP41 CERS1 CETN1 CFDP1 CH25H CHAT CHD7 CHMP2B CHMP4C CHORDC1 CHRNA7 CHRNB3 CHRND CHST6 CIDEC CISH CITED2 CKMT1B CKS1B CLINT1 CLN8 CMC2 CMKLR1 CNEP1R1 CNMD CNN3 CNOT10 CNOT2 CNOT7 CNTFR COCH COL17A1 COL22A1 COL5A1 COL9A2 COL9A3 COLEC11 COMMD5 COMMD7 COPS9 COQ7 COTL1 COX10 COX17 COX6A1 COX7A2L COXFA4 CPNE8 CRADD CREM CRHR1 CRIP1 CRISPLD1 CRMP1 CRYBA4 CSNK1D CSRP3 CST3 CSTB CTBP1 CTDSPL CTNNA2 CTTN CTTNBP2 CWC22 CYB5A CYGB CYP19A1 CYP24A1 CYP46A1 CYRIA DACT1 DAP DARS1 DCAF12L2 DCBLD2 DCN DCT DCTN3 DDX49 DEGS1 DEK DEPDC1B DERL1 DGCR6 DHCR24 DHRS4 DIAPH2 DIO3 DLX5 DMD DMP1 DMTF1 DNAAF11 DNAJC17 DNAJC27 DNASE1L3 DNM1L DNMT1 DNMT3A DNPEP DPF1 DPYSL3 DPYSL4 DRC4 DRD2 DRG1 DTNBP1 DTWD2 DUSP7 DYM DYNLL2 DYRK1A E2F6 ECE1 ECHDC1 ECI1 EDAR EDN2 EDNRA EDNRB EED EFNA5 EFNB2 EGFL6 EIF1AD EIF1AX EIF4A2 EIPR1 ELAVL1 ELMO1 ELOVL5 ELOVL7 EMB EMC3 ENHO ENPP2 ENPP4 ENTPD2 ENTPD8 EOMES EPB42 EPHA3 EPHA4 EPHA5 ERBB3 ERBB4 ERCC5 ERICH1 ERN1 ESRP2 ETFDH ETS1 EXOC5 EXOC7 EXOC8 EXOSC2 EYA2 EYA4 F9 FAAP24 FABP1 FAM20B FAM53A FAP FARP1 FASLG FAT3 FBXL18 FBXW7 FETUB FGB FGF12 FGF14 FGF2 FGF9 FGFR1OP2 FGFR2 FGFR3 FGL2 FHIT FHOD1 FIG4 FKBP1B FKBP3 FLI1 FMOD FN1 FNDC3B FNIP1 FOXC1 FOXC2 FOXD1 FOXD3 FOXN2 FOXP1 FOXP2 FRZB FSCN1 FTL FUS FUT9 FXYD2 FYN FYTTD1 FZD1 FZD4 G3BP1 GABRB3 GABRG2 GABRQ GALNT1 GAP43 GART GATA3 GATD1 GBE1 GBGT1 GDF2 GDPD5 GEMIN6 GFRA2 GFRA4 GHITM GIP GLCCI1 GLDC GLI2 GLP1R GLS2 GLYR1 GMNN GNAI1 GNAT3 GNG10 GNG13 GNS GOSR1 GPAT3 GPC1 GPM6B GPR143 GPR149 GPR39 GRB2 GRIA3 GSTA2 GSTO2 GTF2A1 GTF2H5 GTF3C5 GTPBP4 GXYLT1 GYPC HABP2 HABP4 HAND1 HAPLN1 HAS2 HAUS1 HAUS2 HCLS1 HDAC3 HDDC2 HEMK2 HIBCH HIC1 HINT2 HIPK3 HJURP HMGCR HNF1A HNRNPA1 HOXB1 HOXB8 HOXD8 HS6ST1 HSBP1 HSDL1 HSPA13 HSPA9 HSPB2 HTR6 ICOSLG ID2 ID4 IDS IFI27L2 IFIH1 IFT27 IGF1R IGF2 IGF2BP3 IGF2R IGFBP1 IGFBP2 IGSF11 IKZF2 IL18 IL1R1 IL2RA IL5RA IL6R IL6ST IL7 IMP4 INHBA INVS IP6K2 IQGAP2 IRAK1BP1 IRAK4 IRF2 IRX1 IRX2 ISL1 ITGA9 ITGB1BP1 ITGB3 ITPK1 JDP2 JMJD1C JMJD7 KCNA4 KCNJ3 KCNMB4 KCNN2 KCTD2 KCTD9 KDR KIAA1143 KIAA1328 KIF18A KIF23 KIFBP KIZ KLF6 KLHL14 KLHL2 KRAS KRT7 L1CAM LAP3 LCMT1 LDB1 LHX2 LIFR LIG3 LIN7C LINGO1 LLPH LMNB1 LMO4 LOX LPAR1 LPAR6 LRP5 LRRC28 LRRC73 LSAMP LSG1 LSM14A LSM5 LSM6 LY75 LY86 LYRM1 LYSMD3 LZIC MACROH2A1 MAD2L1 MAF MAFB MAGT1 MAOA MAP7 MAPK11 MAPK3 MAPK9 MARCKS MARCKSL1 MATN1 MATR3 MB MBD2 MBNL3 MC4R MCAM MCHR2 MCMBP MCPH1 ME1 MED31 MEF2A MEIG1 MEIS1 MELK MEOX1 MESD METTL16 METTL22 MFN1 MGLL MGST1 MIB2 MICAL1 MID1 MINPP1 MITF MMD MMP16 MMP2 MORF4L2 MOXD1 MRC1 MRE11 MRM2 MRPL44 MRPL45 MRPS10 MRPS35 MRPS6 MRPS7 MRPS9 MSN MSX1 MSX2 MTIF3 MTMR9 MVB12B MVP MX1 MXD1 MYC MYCN MYD88 MYH10 MYH9 MYL2 MYL3 MYLK MYO6 MYOM2 NACA NACC2 NADSYN1 NBN NCALD NCAPH NDC80 NDUFA12 NDUFB6 NDUFC2 NDUFV3 NECAB1 NEDD1 NEK7 NELFA NEURL1 NEUROD1 NFIA NFKB2 NFRKB NGFR NIPA2 NIPSNAP1 NKX2-2 NME4 NMUR1 NOC4L NOCT NOTCH1 NOX4 NPAS2 NPC2 NPFFR1 NPRL2 NPTN NPY4R NR0B1 NR1D2 NR2F2 NRF1 NRK NRP1 NRP2 NSA2 NSUN2 NT5C2 NTHL1 NTM NTN3 NTRK2 NUP42 NUP58 NUP93 OAF OIP5 OLFM4 OLIG2 OPCML OPN1LW OR6B1 OR8D4 ORC1 OSER1 OSR2 OSTC OTULINL P2RY6 PAH PAICS PAK5 PALM2AKAP2 PALMD PAQR8 PARD6B PAX3 PAX9 PBX1 PBX3 PC PCDH1 PCMTD1 PDCD5 PDE6G PDGFA PDGFB PDGFRA PDIA4 PDK3 PDLIM3 PDS5A PDS5B PDZK1IP1 PEAK1 PELI3 PEMT PEX2 PEX7 PFKM PGD PGLS PGM1 PHAX PHF21A PHLDA2 PIK3CG PIP4K2A PIP5K1A PKD2 PKIA PKNOX2 PLA2G4A PLAU PLCB4 PLCZ1 PLEKHB2 PLP1 PLS1 PMP22 PNISR PNPLA6 POFUT4 POLD3 POLK POLR2B POLR2H POLR3A POLR3H POMGNT2 POR POT1 PPARGC1A PPFIBP1 PPP1R12A PPP4R2 PPP6R3 PPT1 PRIM2 PRKAG1 PRKAR1A PRL PRMT3 PRMT7 PROC PROX1 PRPH2 PRPS2 PRRG1 PSMA1 PSMA2 PSMC6 PSMD2 PSMG1 PTCHD4 PTPA PTPRA PUF60 PUM1 QKI RAB10 RAB11B RAB18 RAB24 RAB5A RAB9A RAD51D RAD52 RAD54L2 RAMP2 RAN RAP1B RASA2 RASA3 RASGEF1C RBFA RBL2 RBM12B RBM24 RCAN3 RDH5 REEP5 RELA RELL1 RELN REPS2 RET REV1 REXO5 RFC2 RFC3 RGL1 RGN RGS3 RHBG RHNO1 RHOB RHOQ RIPK1 RMI2 RNF114 RNF139 RNF170 RNH1 ROS1 RPL15 RPL27A RPL29 RPLP1 RPP38 RPS10 RPS19BP1 RPS24 RRBP1 RREB1 RRP12 RS1 RSAD2 RSL24D1 RTN4 RTTN RWDD3 SACM1L SALL3 SAMM50 SAMSN1 SAMTOR SAP18 SARAF SCAMP1 SCCPDH SCD SCIN SCN2A SCRG1 SCTR SDC4 SDF4 SDK1 SDSL SEC16B SEC61A2 SEC61B SEC61G SELENOF SELENOH SELENOS SEMA3A SEMA3D SEMA6B SEMA7A SEPTIN8 SEPTIN9 SERINC3 SERPINB6 SERPINE2 SERPINI1 SETD1A SETD4 SF3A1 SF3B5 SFRP2 SFXN1 SGCB SGMS1 SH3KBP1 SHISA2 SIX6 SKIC8 SLC10A2 SLC15A2 SLC24A2 SLC25A26 SLC25A4 SLC2A11 SLC31A2 SLC35A1 SLC35E3 SLC35G2 SLC37A3 SLC38A1 SLC41A2 SLC5A7 SLC68A1 SLC7A5 SLC9A9 SLCO1C1 SLN SLX4IP SMAD5 SMC3 SMIM5 SMIM8 SNRK SNRPC SNRPD3 SNRPE SNX10 SNX16 SOCS5 SOD1 SORL1 SOX1 SOX10 SOX11 SOX3 SOX4 SOX5 SOX6 SP8 SPRED1 SPRY1 SPRY2 SPTAN1 SPTBN1 SPTSSA SPTSSB SRGAP1 SRP14 SRSF1 SRSF5 SSB SSBP1 SSTR1 SSTR2 SSX2IP ST3GAL1 ST3GAL3 ST3GAL5 ST8SIA1 ST8SIA2 STAT1 STAU2 STIM1 STK10 STK38L STMN2 STMN3 STX2 STX8 STXBP1 STXBP6 SUB1 SUCLG2 SULT1B1 SYNJ2BP SYP TACSTD2 TAF11 TAF1A TAF2 TALDO1 TAPT1 TARS3 TBC1D15 TBC1D22A TBCD TBCK TBL1X TBL1XR1 TBX19 TBX3 TCF7L2 TCP11X2 TDRD3 TEAD1 TEAD4 TECTA TECTB TENM3 TENM4 TENT4A TENT5A TERF1 TET2 TEX264 TFAP2A TFAP2B TFCP2 TFEB TFEC TGFB1I1 TGFB3 TGIF1 THYN1 TIAM2 TIMD4 TIMM17B TIMP3 TIPE1 TIRAP TLCD5 TLE4 TLL1 TM4SF19 TM6SF1 TMC3 TMEM11 TMEM128 TMEM131 TMEM167A TMEM18 TMEM207 TMEM229B TMEM39B TMEM41B TMEM45B TMOD3 TMPO TMSB4X TNC TNFRSF19 TNFSF10 TNR TNS1 TNS3 TOP1MT TOP2B TP53 TPD52 TPD52L1 TPRA1 TRA2B TRAF7 TRAPPC13 TRDMT1 TRIB2 TRIM2 TRIM55 TRIM71 TRIM8 TRMU TRPA1 TSC22D1 TSHR TSKU TSN TSPAN12 TSPAN18 TUBB1 TUBB2B TYRP1 UBAC1 UBAP2 UBASH3A UBE2D3 UBE2E3 UBE2G2 UBE2R2 UBE2V2 UBE3C UBL3 UBQLN4 UBXN2B UCHL1 UCHL5 UEVLD UFD1 UFM1 UMOD UNC5C USE1 USP1 USP15 USP40 USP48 USP7 UTP15 UTP25 VAV2 VAX1 VCF1 VCP VDAC1 VDAC2 VDR VEGFD VGLL4 VIPR2 VIT VPS13A VPS41 VPS45 VRK1 VSIG1 VSNL1 VTI1A WDCP WDFY2 WDR5B WDR83OS WDR91 WIPF1 WIPI2 WNT11 WNT3 WNT4 WNT5A WNT5B WNT7B WRAP73 WT1 XPO5 YIPF4 YIPF7 YPEL5 YTHDC1 YWHAZ ZBTB17 ZBTB32 ZBTB34 ZC3H14 ZEB2 ZFHX3 ZFP36L1 ZFP36L2 ZIC1 ZMAT5 ZNF302 ZNF326 ZNF512B ZP4 ZYX
Column: mmc7.xlsx-supplementary_table_for_the_Ven-GSE131737_TFAP2B_target_genes_G_gallus_1347
Caption: See also Figure S5 and Tables S3, S4, S5, **S6**  Table S6. List of Tfap2b targets, related to Figure 4

Genes (965): ABCA1 ABCD2 ABCF2 ACADL ACTA1 ACTB ACTN4 ACTR2 ACVR2A ACVR2B ADAM12 ADAM33 ADD3 ADORA3 ADPRH ADRM1 AFAP1 AGA AGO3 AGRN AKR1D1 ALCAM ALG6 AMN ANGEL1 ANGPT1 ANGPTL2 ANGPTL5 ANK3 ANKDD1A ANKH ANKRD52 ANXA1 ANXA7 AOX1 APCDD1 API5 APP APPBP2 AQP4 ARB2A ARC ARCN1 ARF1 ARFGAP1 ARHGAP15 ARHGAP26 ARHGAP8 ARL2BP ARL5B ARL6IP1 ARL8A ARMC8 ARVCF ASAH1 ASB12 ATE1 ATF7IP ATG5 ATG7 ATIC ATP13A4 ATP1A1 ATP1A3 ATP6V1B2 AURKAIP1 AVPR1B AZIN1 BAG1 BAG5 BAIAP2L1 BAK1 BARX1 BARX2 BBS5 BEND7 BFSP2 BHLHE23 BLOC1S5 BMAL1 BMF BMP3 BMPR1A BORA BRD1 BRMS1L BTG1 BUB3 BUD23 C1D C21orf91 C2CD2L C3 C8B CACNA1B CALHM5 CALM1 CALM2 CALM3 CAMK4 CANX CAPZA3 CASP6 CASTOR2 CAV3 CBLN2 CBX1 CCDC28B CCKAR CCND1 CCR7 CCT5 CD151 CD38 CD47 CD9 CDC40 CDC73 CDH10 CDH11 CDH19 CDH2 CDH4 CDH6 CDKN2B CDKN3 CELA2A CENPQ CEP41 CERS1 CETN1 CFDP1 CH25H CHAT CHD7 CHMP2B CHMP4C CHORDC1 CHRNA7 CHRNB3 CHRND CHST6 CIDEC CISH CITED2 CKS1B CLINT1 CLN8 CNEP1R1 CNMD CNN3 CNOT10 CNOT2 CNOT7 CNTFR COCH COL22A1 COL5A1 COL9A2 COL9A3 COLEC11 COMMD5 COMMD7 COQ7 COTL1 COX10 COX17 COX6A1 COX7A2L COXFA4 CPNE8 CRADD CREM CRHR1 CRIP1 CRISPLD1 CRMP1 CRYBA4 CSNK1D CSRP3 CST3 CSTB CTBP1 CTDSPL CTNNA2 CTTN CTTNBP2 CWC22 CYB5A CYGB CYP19A1 CYP24A1 CYP46A1 CYRIA DACT1 DAP DARS1 DCBLD2 DCN DCT DCTN3 DDX49 DEGS1 DEK DEPDC1B DERL1 DGCR6 DHCR24 DHRS4 DHRS9 DIO3 DLX5 DMD DMTF1 DNAAF11 DNAJC17 DNAJC27 DNASE1L3 DNM1L DNMT1 DNMT3A DNPEP DPYSL3 DRC4 DRD2 DRG1 DTNBP1 DTWD2 DYM DYNLL2 DYRK1A E2F6 ECE1 ECHDC1 ECI1 EDAR EDN2 EDNRA EDNRB EED EFNA5 EFNB2 EGFL6 EIF4A2 EIPR1 ELAVL1 ELMO1 ELOVL5 ELOVL7 EMB EMC3 ENPP2 ENPP4 ENTPD2 ENTPD8 EOMES EPB42 EPHA3 EPHA4 EPHA5 ERBB3 ERBB4 ERCC5 ERICH1 ERN2 ESRP2 ETFDH ETS1 EXOC5 EXOC7 EXOC8 EXOSC2 EYA2 EYA4 F9 FABP1 FAM20B FAM53A FAP FARP1 FASLG FAT3 FBXL18 FBXW7 FETUB FGB FGF12 FGF2 FGF9 FGFR1OP2 FGFR2 FGFR3 FGL2 FHIT FHOD1 FIG4 FKBP1B FKBP3 FLI1 FMOD FN1 FNDC3B FNIP1 FOXC2 FOXN2 FRZB FSCN1 FUT9 FYN FYTTD1 FZD1 FZD4 G3BP1 GABRB1 GABRB3 GABRG2 GALNT1 GAP43 GART GATA3 GATD1 GBGT1 GDF2 GDPD5 GEMIN6 GFRA2 GHITM GLCCI1 GLDC GLI2 GLP1R GLYR1 GMNN GNAI1 GNAT3 GNG10 GNG13 GNS GOSR1 GPC1 GPM6B GPR143 GPR149 GPR39 GRB2 GRIA3 GTF2A1 GTF2H5 GTPBP4 GXYLT1 GYPC HABP2 HABP4 HAND1 HAPLN1 HAS2 HAUS1 HAUS2 HCLS1 HDAC3 HDDC2 HEMK2 HIBCH HIC1 HIPK3 HLA-DRA HMGCR HNF1A HOXB1 HOXB8 HOXD8 HS6ST1 HSBP1 HSDL1 HSPA13 HSPA9 HSPB2 HTR6 ICOSLG ID2 IDS IFIH1 IFT27 IGF1R IGF2 IGF2BP3 IGF2R IGFBP1 IGFBP2 IGSF11 IKZF2 IL1R1 IL5RA IL6ST IMP4 INHBA INVS IP6K2 IQGAP2 IRAK1BP1 IRAK4 IRF2 IRX1 IRX2 ISL1 ITGA9 ITGB1BP1 ITGB3 ITPK1 JDP2 JMJD1C JMJD7 KCNA4 KCNJ3 KCNMB4 KCTD2 KCTD9 KDR KIAA1143 KIAA1328 KIF18A KIF23 KLF6 KLHL14 KLHL2 KRAS KRT7 L1CAM LAP3 LCMT1 LDB1 LHX2 LIFR LIG3 LINGO1 LLPH LMNB1 LMO4 LOC102723996 LOX LPAR1 LPAR6 LRP5 LRRC28 LSAMP LSG1 LSM14A LSM5 LSM6 LY75 LY86 LYRM1 LYSMD3 LZIC MACROH2A1 MAD2L1 MAFB MAGT1 MAP7 MAPK11 MAPK9 MATN1 MATR3 MB MBD2 MBNL3 MC4R MCAM MCMBP MCPH1 ME1 MED31 MEF2A MEIG1 MEIS1 MELK MEOX1 MESD METTL16 METTL22 MFN1 MGLL MGST1 MIB2 MICAL1 MID1 MINPP1 MITF MMD MMP16 MMP2 MOXD1 MRPL44 MRPL45 MRPS10 MRPS35 MRPS6 MRPS7 MRPS9 MSX1 MSX2 MTIF3 MTMR9 MVP MX2 MXD1 MYC MYCN MYD88 MYH10 MYH9 MYL2 MYL3 MYLK MYO6 MYOM2 NACC2 NADSYN1 NBN NCALD NCAPH NDC80 NDUFA12 NDUFB6 NDUFC2-KCTD14 NECAB1 NEDD1 NEK7 NEUROD1 NFIA NFKB2 NFRKB NGFR NIPA2 NIPSNAP1 NKX2-2 NME3 NMUR1 NOTCH1 NOX4 NPAS2 NPC2 NPFFR1 NPRL2 NPTN NR0B1 NR1D2 NR2F2 NRF1 NRP1 NRP2 NSA2 NSUN2 NT5C2 NTHL1 NTM NTRK2 NUP93 OAF OIP5 OLFM4 OPCML OPN1LW OR8D4 ORC1 OSR2 OSTC OTULINL P2RY6 PAH PAICS PALMD PAQR8 PARD6B PAX3 PAX9 PBX1 PBX3 PCDH1 PCMTD1 PDCD5 PDE6G PDGFA PDGFB PDGFRA PDIA4 PDK3 PDS5A PDS5B PDZK1IP1 PEAK1 PEMT PEX2 PEX7 PFKM PGD PGM1 PHAX PHF21A PHLDA2 PIK3CG PIP4K2A PIP5K1A PKD2 PKIA PKNOX2 PLA2G4A PLAU PLCB4 PLCZ1 PLEKHB2 PLP1 PLS1 PMP22 PNISR PNPLA6 POFUT4 POLD3 POLK POLR2B POLR2H POLR3A POLR3H POR POT1 PPARGC1A PPFIBP1 PPP1R12A PPP4R2 PPP6R3 PPT1 PRIM2 PRKAG1 PRKAR1A PRL PRMT3 PRMT7 PROC PROX1 PRPH2 PRPS2 PRR5-ARHGAP8 PRRG1 PSMA1 PSMA2 PSMC6 PSMD2 PSMG1 PTPRA PUF60 PUM1 QKI RAB10 RAB11B RAB18 RAB24 RAB5A RAB9A RAD51D RAD52 RAD54L2 RAMP2 RAN RAP1B RASA2 RASA3 RASGEF1C RBFA RBM12B RCAN3 RDH5 REEP5 RELA RELL1 RELN REPS2 RET REV1 RFC2 RFC3 RGL1 RGN RGS3 RHOB RHOQ RIPK1 RMI2 RNF114 RNF139 RNF170 RNH1 ROS1 RPL15 RPL27A RPL29 RPLP1 RPP38 RPS10 RPS19BP1 RPS24 RREB1 RRP12 RS1 RSAD2 RTTN RWDD3 SACM1L SALL3 SAMM50 SAMSN1 SAP18 SCAMP1 SCCPDH SCD SCIN SCN2A SCRG1 SCTR SDC4 SDF4 SDK1 SDSL SEC16B SEC61A2 SEC61B SEC61G SEMA3A SEMA3D SEMA6B SEMA7A SERINC3 SERPINB6 SERPINE2 SERPINI1 SETD4 SF3A1 SF3B5 SFRP2 SFXN1 SGCB SGMS1 SH3KBP1 SHISA2 SIX6 SKIC8 SLC10A2 SLC15A2 SLC24A2 SLC25A26 SLC25A4 SLC2A11 SLC31A2 SLC35A1 SLC35E3 SLC35G2 SLC37A3 SLC38A1 SLC41A2 SLC5A7 SLC7A5 SLC9A9 SLCO1C1 SMAD5 SMC3 SNRK SNRPD3 SNX10 SNX16 SOCS5 SOD1 SORL1 SOX10 SOX11 SOX3 SOX5 SOX6 SP8 SPRED1 SPRY1 SPRY2 SPTAN1 SPTBN1 SPTSSA SPTSSB SRGAP1 SRP14 SRSF1 SRSF5 SSB SSBP1 SSTR1 SSTR2 SSX2IP ST3GAL1 ST3GAL3 ST3GAL5 ST8SIA1 ST8SIA2 STAT1 STAU2 STIM1 STK10 STK38L STMN2 STMN3 STX8 STXBP1 STXBP6 SUB1 SUCLG2 SULT1B1 SYNJ2BP TACSTD2 TAF11 TAF1A TAF2 TALDO1 TAPT1 TARS3 TBC1D15 TBC1D22A TBCD TBCK TBL1X TBL1XR1 TBX19 TBX3 TCF7L2 TDRD3 TEAD1 TEAD4 TECTA TECTB TENT4A TENT5A TERF1 TET2 TEX264 TFAP2A TFAP2B TFCP2 TFEB TFEC TGFB3 TGIF1 THYN1 TIAM2 TIMD4 TIMP3 TIPE1 TIRAP TLE4 TLL1 TM6SF1 TMC3 TMEM11 TMEM128 TMEM131 TMEM167A TMEM229B TMEM39B TMEM41B TMEM45B TMOD3 TMPO TNC TNFRSF19 TNFSF10 TNR TNS1 TNS3 TOP1MT TOP2B TPD52 TPD52L1 TPRA1 TRA2B TRAF7 TRDMT1 TRIB2 TRIM2 TRIM55 TRIM71 TRIM8 TRMU TRPA1 TSC22D1 TSHR TSKU TSLIG2 TSN TSPAN12 TSPAN18 TUBB1 TUBB2B TYRP1 UBAC1 UBAP2 UBASH3A UBE2D3 UBE2E3 UBE2G2 UBE2V2 UBE3C UBL3 UBQLN4 UBXN2B UCHL1 UCHL5 UCKL1 UEVLD UFD1 UFM1 UNC5C USP1 USP15 USP40 USP48 USP7 UTP15 UTP25 VAV2 VAX1 VCF1 VCP VDAC1 VDAC2 VDR VGLL4 VIPR2 VIT VPS13A VPS41 VRK1 VSIG1 VSNL1 VTI1A WDFY2 WDR91 WIPF1 WIPI2 WNT11 WNT3 WNT4 WNT5A WNT5B WNT7B WRAP73 WT1 XPO5 YIPF4 YIPF7 YPEL5 YWHAZ ZBTB17 ZBTB34 ZC3H14 ZEB2 ZFHX3 ZFP36L1 ZIC1 ZMAT5 ZNF326 ZNF383 ZP4
Column: mmc7.xlsx-supplementary_table_for_the_Ven-GSE131737_TFAP2B_target_genes_H_sapiens_970
Caption: See also Figure S5 and Tables S3, S4, S5, **S6**  Table S6. List of Tfap2b targets, related to Figure 4

Genes (36): ABCA1 ABCF2 ALCAM CHD7 CHORDC1 DDX49 EXOSC2 G3BP1 GLI2 GTPBP4 HAPLN1 HDAC3 IGF2R ITGA9 LIG3 MRPS6 MYCN NSA2 PAX3 PHLDA2 PRMT7 RAN RBFA RPL15 RPLP1 RPP38 RPS24 SF3B5 SLC15A2 SOCS5 SSBP1 STAT1 TAF1A TFAP2B TFEC ZEB2
Column: mmc7.xlsx-supplementary_table_for_the_Ven-MSC_TFAP2B_target_overlap_genes_36
Caption: See also Figure S5 and Tables S3, S4, S5, **S6**  Table S6. List of Tfap2b targets, related to Figure 4

Genes (8): ANXA1 ARL6IP1 COTL1 DCT IFT27 SEC61B SEC61G TYRP1
Column: mmc7.xlsx-supplementary_table_for_the_Ven-pigment_TFAP2B_target_overlap_genes_8
Caption: See also Figure S5 and Tables S3, S4, S5, **S6**  Table S6. List of Tfap2b targets, related to Figure 4

Paper: PMC8764619
